Gene lists read by software from the paper's tables and supplementary files (Rummagene). Names were converted to human gene symbols, whatever the organism studied; row order is not kept.

Genes (213): ABCC1 ABCC5 ABHD12 ACOT1 ACSF2 ACVR1B AIFM2 AKR1C1 AKR1C2 AKR1C3 ALDH3A2 ALOX12 ALOX12B ALOX15B ALOX5 ALOXE3 ANO6 AR ARF6 ATF2 ATF3 ATF4 ATG3 ATG5 ATG7 BACH1 BAP1 BEX1 BID BMAL1 BRD7 CA9 CAMKK2 CAV1 CBS CCDC6 CD44 CD82 CDC25A CDH1 CDKN2A CDO1 CFL1 CHAC1 CHMP5 CIRBP CISD1 CISD2 CISD3 COPZ1 CPEB1 CS CTSB CYB5R1 CYGB DAZAP1 DDR2 DHODH DPEP1 DPP4 EGFR EGR1 ELAVL1 EMC2 EPAS1 ETV4 EZH2 FADS1 FADS2 FANCD2 FAR1 FH FLT3 FTH1 FTL FXN G6PD GALNT14 GCH1 GCLC GLRX5 GPX4 GSTM1 GSTZ1 HCAR1 HDDC3 HELLS HIF1A HILPDA HMGB1 HSF1 HSPA5 HSPB1 IDH2 IDO1 IL1B ISCU KDM4A KDM5A KDM5C KDM6B KEAP1 KIF20A KLF2 LIFR LONP1 LPIN1 MAPK1 MAPK3 MAPK9 MDM2 MEF2C METTL14 MFN2 MIB2 MICU1 MPC1 MTF1 MTOR MYB MYCN NEDD4 NEDD4L NF2 NFE2L2 NFS1 NOS2 OTUB1 PANX2 PAQR3 PDK4 PDSS2 PEX10 PEX12 PGRMC1 PHKG2 PIEZO1 PIK3CA PIR PLA2G6 PML PPARA PPARD PRDX6 PRKAA1 PRKAA2 PRKCA PROK2 PROM2 PTGS2 PTPN18 PTPN6 QSOX1 RARRES2 RBMS1 RELA RPL8 RRM2 SAT1 SCD SCP2 SENP1 SIAH2 SIRT1 SIRT2 SIRT6 SLC11A2 SLC16A1 SLC1A5 SLC25A28 SLC38A1 SLC39A7 SLC3A2 SLC40A1 SMG9 SMPD1 SNCA SNX5 SOCS1 SQSTM1 SRC SREBF1 SRSF9 STAT3 STK11 SUV39H1 TERT TF TFAM TFAP2A TFR2 TFRC TLR4 TMBIM4 TNFAIP3 TP53 TP63 TRIB2 TRIM26 TRIM46 TSC1 TXN ULK1 ULK2 USP35 USP7 VDAC2 VDR WWTR1 YAP1 YTHDC2 ZEB1 ZFP36
Column: tp-13-12-2164-supplementary.pdf-0-Characteristics

Paper: PMC11732634
